Gene lists read by software from the paper's tables and supplementary files (Rummagene). Names were converted to human gene symbols, whatever the organism studied; row order is not kept.

Genes (23): ACAD10, ACAD8, ACAD9, ACADL, ACADM, ACADSB, ACADVL, ACOX1, ACOX2, ACOX3, CD36, CPT1A, CPT1B, CPT1C, ECHS1, ECI2, EHHADH, HADHA, HADHB, LIPE, SLC27A3, SLC27A4, SLC27A6
Column: ADVS-11-2308422-s001.pdf-1-Primers_for_RT-qPCR

Genes (8): ACTB, ALDH1A1, CD44, FABP4, FABP5, NANOG, POU5F1, SOX2
Column: ADVS-11-2308422-s001.pdf-2-Unnamed_0

Paper: PMC11151054
